Paper: PMC10546663 (part 6 of 8)
Gene lists read by software from the paper's tables and supplementary files (Rummagene). Names were converted to human gene symbols, whatever the organism studied; row order is not kept.

Column: 13058_2023_1705_MOESM4_ESM.xlsx-Table_S3-1-Unnamed_1
Genes (1123): TMPRSS11E GNRH1 MMP3 FILIP1 CRMP1 FOXA2 AURKA COL1A1 SPATA16 KLF5 OSM NRSN1 MCM4 SUCNR1 NDC80 NEFH CHRNA5 SRD5A2 CHST11 CDC25B PRSS12 IBSP CCL14 USP44 WNT2B ADAMTS4 CDH2 HAS1 GJB5 PDGFB S1PR4 PKHD1L1 S1PR3 RECQL4 MMP13 ESR2 OIP5 HOXD10 TMEM215 LIPC COX4I2 TMEM176A MASP1 AMZ1 CYFIP2 MISP PITPNC1 COL9A1 VASN TSHR RAD51AP1 RNF225 SPO11 CD300E CLDN11 CD248 SEMA3E MYO16 CDSN FBXW12 DOC2A HK2 RIT2 KNSTRN MELK KCNA5 PLIN1 FSCN1 ALDH1A3 BARX1 MAP3K15 SLC47A1 LIF PINLYP GXYLT2 ATP1A4 POU3F2 MCM6 IL24 SACK1C EBF3 KRTAP7-1 AADACL4 FOXE3 STMN1 KCNJ4 CDH15 RTL1 ITGA11 KCNH3 CCNF FSTL3 STMND1 IFITM10 FGFR4 BCAS1 TOP2A TNS4 HELLS NNMT TTK CAMKV ST6GALNAC3 FBXO5 XKR5 SERPINB12 KIF23 ECEL1 ACOT11 B3GALT1 H2BC11 MKRN3 GPR37L1 TEX28 KRT79 ACP7 GPR87 TMC8 CAPS2 TRPC3 SACK1D HPGD KIF26B TMEM130 KCNK7 CA14 TMEFF2 ASIC2 VGLL3 FHL2 ILDR2 DOK5 ALX3 IGF2BP2 SERPINE1 ADAMTS7 NOTUM GPRC5D TRIP13 PRR7 ADORA2B PTH1R HSPB7 ITIH5 HOXD4 MMD DNPH1 SORCS2 ABCC4 ADAMDEC1 PADI1 THBS2 MMP11 GAP43 DSG4 LEP MAGEL2 TSPEAR FKBP1B DRD1 GDPD2 TREM1 ADAM19 CLDN6 GPR85 CENPK COXFA4L2 SYN1 PLPPR3 GJA8 RBP4 LOX TTC24 KIF14 TOMM20L FBLN2 DOK7 DLX4 ANKRD24 SERPINA12 SERPINB2 CKAP2L CASQ2 PROCR A4GNT EMX2 DPF1 GPAT2 SNX10 ANGPTL4 LY6G6C CENPM ACOT7 GIPC3 ENPP2 ALX1 PCDH12 STRA6 IQSEC3 B3GALT5 HTRA3 NOVA1 HOXA11 IGF2BP3 ESM1 ZNF804B NEUROG2 CRACD HORMAD1 GADD45A ATAD5 MTFR2 DGAT2 EFNB1 ST6GALNAC5 ARK2C KRT5 CNFN CSF2 CLCA2 CDH5 EXO1 GJB4 MMP16 MCM5 TENM1 CENPI PNPLA3 PIEZO2 UHRF1 KLK11 CYP51A1 PITX1 CERS3 SLC12A5 TBX2 BAALC MGAM DLGAP5 SLC25A41 ADAMTS19 SAMHD1 PITX2 COMP FBN3 HOXC10 CDCA8 SCML2 COL21A1 PPFIA2 FLNC RASGRP1 BNIP3 SFRP4 ACKR4 KRTDAP DPT FADS1 CCNE2 CSMD3 CCDC150 SP5 LYPD6 S100A12 FAM3B CENPA AP1S2 HYAL1 ZNF385B ZG16 SLC4A4 KCNQ5 FAP LCT TIAM1 MPPED1 ARHGAP31 ELMOD1 NIPAL4 CFD DES HIC1 RBP2 RPTN AGTR1 GSDMA LAMA4 KCNMB3 LRP12 GJC1 LHX2 PLA2G3 HTR3C SH2D5 PLOD2 TNN TBX15 TLL1 ACKR1 POU1F1 FLRT3 ADAMTS18 GLB1L3 CYP2F1 ATP1A2 CHRNA3 GINS4 ECT2 BCL11B MADCAM1 KCTD8 CEP295NL GPC3 CHST7 CLEC12B SAPCD2 GARIN1A PMEL SLC2A6 DCN SATB2 KLK6 THRSP FGF9 BNC1 OXT COCH RNF222 GPR4 EPHA4 SOSTDC1 ADAM12 CCDC33 SIAH3 NPPC DEPDC1B RAB3B HS6ST2 MYO3A ADIPOQ ABCB5 CLEC3B ETV3L HRH2 CENPE FBXO43 GRPR KCNV1 DNAH17 KRT13 GIPR NYAP2 SPINK7 BCL2L15 ANKLE1 CLSPN CHST4 BRIP1 DMRT3 FZD2 INHBA RBPJL CDK1 PLA2G2D NECAB3 PRMT8 IL37 KCTD16 MACROH2A2 ABCB4 KRT82 KIF18B NUSAP1 TFPI CADM4 NGF KCNJ3 PLAU HTR6 DOK6 TPRG1 KIF11 RTKN2 KRT23 CACNA1A KRT2 KRT25 PDPN SLIT3 GPA33 IL3RA AVPR2 P4HA1 GRP FA2H PRPH DYRK4 CCL1 GAREM2 ARSF CYGB IQGAP3 PGPEP1L SLC2A1 MGLL KANK3 RAI14 TNFAIP6 THPO PALD1 ASPN TDRD5 RASGRF2 ASPG PRDM6 FSCN2 OMD CACNG5 ABCC9 AWAT1 KIF24 PLEKHB1 CSTA WFIKKN2 LOXL2 SCUBE3 PROKR1 CYP26B1 PPBP PTPN5 ZNF804A IL23A SLC1A5 TOX2 COL22A1 L1CAM LOXL1 KRT72 HOXC11 VWF KRTAP3-1 PLAG1 LAMA1 SLC6A12 RHEBL1 FAT3 KLHL4 SCEL BPIFB3 SLC38A5 MSC HSPA4L LPIN1 FOXM1 RSPH4A TEC SMPD3 SLC16A3 COL6A5 KIFC1 LEF1 OSR2 ESPL1 SAXO1 CLGN MFAP5 GAS2L3 VWDE SACK1A CD109 AK5 SHCBP1 SACS JAG1 SLC6A11 RDH12 NEIL3 CCDC73 S1PR1 RAB27B SERPINA9 SCN5A TM4SF20 FAM222A EYA4 MEX3B SLC45A3 EPHA7 CT83 NOVA2 ADAM11 SERPINB5 SOX8 ANGPTL1 GALNT16 CMTM5 BDKRB1 CEMIP GJB3 DLK1 NAP1L2 BARHL2 IL17RD ROBO4 TLX2 FOXI3 RAP2B NCAPH TNFSF15 WWC3 MPZ DEPDC7 ADGRE3 NOS2 GPRIN3 FGF10 PDGFRB ITGA9 FGF21 TSPAN18 MUC5B CALML5 PIP5KL1 KCNE3 PLSCR5 SOX2 DKK3 RPGRIP1 SEMA7A PALM MMP27 SERPINB10 CD70 FN1 MIS18A TNFRSF11B CDC6 BPIFC GRM7 SP7 COL14A1 EPHX4 PROS1 ERMN MSH4 TXNDC2 ADGRG2 ELOVL2 KLK10 JAM3 GBP5 PRSS38 TBX20 SEMA5A OCA2 LAYN CDCA5 KRT39 ALOX12 WBP2NL LYVE1 CNIH2 DNMT3B PRC1 PRSS35 GRM8 RIMKLB STRIP2 SHISA2 EMCN HSPA12B SOX17 CXCL13 BRCA1 CA9 DPEP1 TBX5 MFAP4 ADGRF4 SPAG17 SLC13A5 SFRP5 PECAM1 CD93 NEBL SPTSSB DEPDC1 TMEM176B COL5A1 WNT7A NR5A2 SEPTIN3 GJA4 DCLK3 SP6 KCNJ15 MARK1 NKD2 GTSE1 NEURL1B TMEM74 CEP55 CAPN14 LPAR4 RBP7 IGSF23 SGCD KRT1 UPK1B UBE2U C6 ITGA5 ISL1 ASB2 ANLN HJURP WASF1 TGM1 UACA LYPD1 CIDEC STOX1 ELAPOR2 TGM3 ORC6 STAB2 RHCG ABCA12 TGM2 NDRG1 CDH7 TSPAN8 TLX3 NHSL1 KIF15 FLRT2 COL4A2 GLIS1 SPC25 TCF15 GCNT1 LRRC17 DNAJC22 GJB6 GJB2 PLK1 TDRD6 CDO1 HAS2 WFDC1 AVPR1A ADCY5 RMI2 WNT2 SCARF2 TGM5 ETV4 UBE2C CHAC1 PAPPA2 HOXC13 KRT40 KRT10 CILP CDC25A SLC6A15 KRTAP8-1 RTN4RL2 NEK2 FANCI SLC22A3 KIF5C COL1A2 SPATC1L PAPPA TPPP3 CPNE7 MEIOC CHRDL1 CYP27B1 HOXB9 ID3 CDCA2 MAB21L1 BCAT1 FIBCD1 GSG1L KCNF1 GAS2 ELN PROX2 ADAM33 DUSP9 TREX2 NR5A1 KRT80 DLGAP2 STIL POSTN SALL3 MMS22L IGLON5 CCNA2 DDIAS CCDC63 NT5DC2 HTRA1 DRAXIN SLC5A10 DYSF DMC1 SRRM3 HCK TPX2 ZIC4 ASXL3 PAX3 TMPRSS6 EMILIN1 KNTC1 RLBP1 ITPKA ANKRD1 ELOVL7 MCM3 MARCO PGAP4 CASR EGFL6 ASAP1 FOXF2 COLEC11 FAM167A GDF15 PLPP4 CCDC68 KIF22 CSMD2 PNMA2 SAMD14 HMGB3 SLC22A16 RGS4 PLK4 BDNF FGF18 TG ALDH1L2 CIT CADM3 MYOCD MNX1 KIF2C SERPINC1 NDNF KRT36 DTL KRT27 PMEPA1 RGR CRNN PTGER1 PI16 PTGIR PCSK1N CYP27C1 RASL10B TK1 TNFSF4 ANKRD37 CLEC2L FANK1 BMP7 SLC6A13 MCM2 GPRC5A ASPM E2F8 FRMD3 ASB16 CNTN2 EPB41L3 WNT11 TKTL1 PDZD4 FGFR3 B3GNT7 PRSS53 MGAT4C ASPRV1 SEZ6L2 PPFIA3 IL12A SERPINB11 CACNA1H SPDYA GRM3 CLDN9 ENTPD2 CLEC4G RRM2 C1QTNF6 WNT16 TBX18 ATAD2 MYBL2 EXOC3L1 DBF4 SERPINF1 MBNL3 TENM2 GRIN2C TCAF1 MCM10 GPR25 CCBE1 HAUS7 OGN HR CDKN1A SGCG FZD6 CENPU PHYHIP SLC15A1 MTARC1 GPR33 WNT5B GALNT14 TONSL ZFPM2 LSS THBS3 TFRC CLIC3 MEST DMRT1 MOV10L1 BAMBI MLLT11 MEDAG DRC11L RGS16 ADGRL4 SOCS3 MMP25 ZNF536 TMOD1 PKMYT1 HOXD3 ACKR5 SELE ASIP RAD51 E2F2 FOXN1 HTR1E GPC2 ZP2 TMEM92 THEM5 S100A5 CCND2 ISG20 RFTN1 POLE PNMA6A SACK1B COL15A1 COL4A1 FANCD2 SLC10A6 SPC24 LIPK LAMP5 PDE1B DDN NECAB1 LMX1A PRR11 PLAUR SERPINB13 ETV2 KRT75 SMAD9 CPED1 NCAPG2 RBM44 KCNK15 HMGCS2 EMB STAC IL6 TMOD2 PLB1 LTBP1 CNTN4 DLC1 GABRA3 WNT9B SELP OR51E2 BUB1B IL1R2 SNTA1 SPINK5 SRPX2 PARPBP SHOX2 MFAP2 CXCL17 SOAT2 HOXB7 ESCO2 OPRD1 GMNN SPATA25 LHFPL4 PGC NRN1 ZYG11A FBXL16 SLC15A3 OLFML1 SELL H1-1 PTGIS GAL3ST3 SPIC PODXL2 ENO2 LTB4R ORC1 LIPM ADCY8 FGF16 DSG3 SLC17A7 RIPPLY3 DSC3 KIF20A FABP7 MTBP GALR2 GDF6 COL9A3 GJA1 SPTLC3 CCNB3 CMKLR2 ATCAY IGFBP3 CA6 CHTF18 TEX26 BMP2 FBLN1 DCK NMUR1 DHRS9 PRUNE2 IL22RA1 CD5L NAV1 DZIP1L TFPI2 SLC4A11 TMPRSS9 CLEC11A PTX3 CYP26A1 IGDCC4 DNA2 ANGPT2 CHRM2 DHH KLK13 CDH18 CIDEA PSORS1C2 SQLE PXDN SVEP1 TROAP RACGAP1 MT3 TMEM88 CDT1 CHST9 ACKR3 PTGS2 DIAPH3 HNF4A PDE3A COL9A2 FNDC7 GSC ACER1 MFSD2A CENPL DLX3 EPHA2 TRPM6 PDE10A RASD2 LYG2 KLHL14 EPHB2 TWIST2 UBE2S CHST3 HMCN2 PRDM8 ZFHX4 OTOP1 CREB3L3 ERCC6L BICD1 RCN3 BIRC5 GPR68 DLX2 PRSS57 TMEM119 SHANK1 UPB1 CNTN1 MOG INSC TMPRSS7 KIT B3GNT3 HOXB8 CDC45 APLNR KHDRBS2 LYPD3 RASL11A HPCAL4 DPYS VAT1L PFN4 FZD4 CENPP PADI4 MSMP SLC8A3 CNNM1 MKI67 APOLD1 EFCAB5 EGLN3 COL6A3 CTHRC1 LUZP2 LGALS4 FZD10 LAMC3 SLC6A4 ANO4 CHAF1A DLX1 PDK4 CYP4F22 FYN CDCA3 SEMA3D KLF4 CENPW COL28A1 F13A1 NCAPG KCNG1 MMP28 P2RX3 WT1 CDK6 NMUR2 PRDM1 CYP2W1 SLC17A8 WNT7B ACSBG1 MEOX1 BACE2 MGAT3 TMPRSS3 DSCC1 VASH2 SLC9A3 HAO1 MYBL1 KRT32 ACSM3 HOXD8 PRRT4 ELOVL4 FANCM GLIPR1L2 TBXA2R B4GALNT4 RASL11B TCF24 NUF2 A2ML1 ADAMTS20 MMP1 CENPH DNM1 ADGRD1 TICRR GPR19 NOX4 DSG1 CLCN4 CDHR2 SNCB KRT78 DKK1 SGCE TMEM26 BEND4 ZDHHC14

Column: 13058_2023_1705_MOESM4_ESM.xlsx-Table_S3-2-Unnamed_6
Genes (712): KYNU CPB1 ALDH3A1 ANKRD34B SLC1A6 ESR1 SLC17A7 DCHS1 CYBB HTRA1 MFAP2 FSCN1 CYP26A1 SELP CXCL13 FGF18 OCIAD2 SGCE MS4A2 PALM LPAR4 TSPAN4 PLAUR LRRN4CL HMGCLL1 NTS CYP19A1 SNCG MAP3K19 MMEL1 TNFSF4 ZPLD1 MYH3 DPYSL3 CSF2RB S1PR3 COCH FCER1A RAB3B EGFLAM RASD2 MMP12 CHRDL1 HOXB6 SCRG1 FAM124B GPR68 SRGN SLC16A12 TIPE3 ANGPT2 COL5A1 CPED1 FBLN2 TLE2 TNFAIP6 KCNG1 NRXN2 TAL1 ESRRB STRA6 NR5A2 LHX6 CDH8 CLDN11 SLC1A7 DKK2 LMX1A SEMA7A SATB2 GATA3 ADAMTS19 MEGF6 COL28A1 BTLA ADAMTS4 APOLD1 OGDHL CCL14 PCDH12 NNMT TBX5 ATG3 FAP ZNF385D PREX2 CCK SELL TSPAN18 MMP13 THBD NWD1 TRPC7 ACKR3 MMRN1 GRAP2 ART4 RUBCNL CYP27B1 CCDC170 WDFY4 PGR CABP7 TGFBR2 MSC GRID2 TNFRSF17 PKHD1 TNFRSF9 FHL1 CSGALNACT1 GPC3 SERPINB10 IDO1 FYN CD209 EDEM3 MMP1 QRICH2 EBF2 MEIS1 CD2 RXRG ZFPM2 NID2 MASP1 PI16 SOSTDC1 ESRRG CDH5 HOXB8 COL6A6 UNC5A FASLG EMILIN1 SLAMF7 AK5 OCA2 KLK10 CCN3 BPIFB6 SNRPD3 SERPINE1 TMEM205 PDE3A FOXI3 ITGA5 MYCT1 PDE10A GLI1 FCER2 CRISPLD2 PEBP4 FHAD1 CNKSR2 COL6A3 HTR2A NDNF GSC DPP4 COL15A1 SHE DEPP1 CBLN4 SUCNR1 NRIP3 PDE1B ZFHX4 ARMH1 ADAM12 SLC43A1 COL1A2 RTN1 KCNN2 ASIP CD96 ITGA11 IL6 DPT THBS3 EVI2A ARMCX1 L1CAM TMEM132E CFH SLC26A1 CNFN ACKR2 PAPPA2 CRIP1 LYZ ACKR1 IL1R2 IGFBP3 TNFRSF18 PIM2 STK32B IRF8 DIO2 RHCG IL18RAP MAB21L1 AQP1 DNTT YBX2 SLC38A5 CA12 LHX8 CCR2 PRLR COL21A1 MRC1 IL3RA CACNA1A TNNI2 C7 NTF3 MMP27 PLXDC1 CD34 CCDC73 CCL13 MACROD1 HIC1 GPRC5A XCR1 EPHA3 RHOJ MEDAG PPP1R16B PROKR2 C1QTNF12 CFAP57 LAMA2 F13A1 KRT23 FLI1 GGT1 LRRC31 GIPC3 NSUN7 EXOC3L1 CHRNA7 SCIMP P2RY10 STEAP2 GDF10 CAMKV KCNJ11 PECAM1 ADAM19 COL4A1 DSC2 LAMB1 ESPN ANGPTL1 CMKLR2 HDC TGM1 F2R TIE1 SCG3 SH2D3C CLEC4G SVEP1 P2RY12 TFPI GCGR VWA5A ACVRL1 RPS19 MSTN CPS1 OMD B3GNT9 NOVA1 GFAP LRRC3 OTOA NAPSA MYO3A ADAMTS17 FBN1 RASEF TRIM72 ELN CHST7 LIPC IGFBP7 HTR3A MPEG1 SLC6A7 CD70 POU2AF1 TMOD2 SERPINB2 RPTN INHBA TCN1 C1QTNF7 PKHD1L1 ADGRG4 PLS1 TTC6 ADRA1A PDGFRB SPEF2 PTGIS TNFSF18 ADGRE3 NTM RASGRP3 AVPR1A SI APOL5 FGF10 FAM124A KLHL13 CMA1 ECM1 WNT2B CRISP2 RNF212 TMEM26 SLC24A4 MIOX FBLN1 PRIMA1 IL13RA2 TWIST2 XG PTPRB P4HA3 MMP28 GH1 AKR1C3 SMCO3 FRMD3 DNM1 C1QTNF6 HSPA12B GZMK AK9 FAM167B PAPPA TESPA1 ITGB3 COL1A1 XPNPEP2 GPX3 HPGD ADGRE1 CCBE1 SULF1 FAIM2 P2RX5 SLC18A2 ABCC4 FABP4 MFAP5 CDC42EP2 ABCA12 KCTD16 CLIC2 NOX5 PNMT WSCD1 CNTN4 NRCAM SMOC2 CNTN3 RUFY4 CSN3 LY6G6C BCHE LAX1 ABCC8 LEP NELL2 MCAM GUCY1A2 FZD2 CTLA4 TRPC3 IGLON5 CDSN GPR39 SLC26A9 ENHO NTNG1 AK8 BCL6B MLPH DLC1 BMPER FOXC2 CNTFR OTOF COL4A3 GALNT15 TNFRSF11B STAB1 PRG4 UNC5D NMUR2 CRLF2 AOAH ROBO4 SHOX2 BMP6 ADAMDEC1 PIEZO2 DAB2 RIMS1 WFIKKN2 MAGEL2 IGF1 TM6SF1 PRKG2 STAB2 IL1R1 RBP4 CD163 KCNMB2 CD3G SERTM1 ADGRG2 LAMB4 CTSK SERPINA12 LOX ADGRL4 RAC2 CD79B C6 ESM1 ITIH5 RNF128 FSTL1 KERA EPB41L3 RPS6KA2 SNAP25 PDCD1LG2 CYGB GAPDHS ABCC9 SFRP5 RASGRF2 LYPD3 MEST MMP21 BPIFB4 XYLT1 PTGDR2 AREG RGS16 MXRA5 CERS3 FCRL2 PDZD7 GAL3ST1 RRAD DGAT2 LY9 REV1 CCDC172 SORBS1 GATM ITGAL IL2RB LRRC32 PDPN EMCN PRF1 CAPN14 CRYM DIPK2B SLC26A8 PXDN COL6A5 GADD45A MSI1 SLC14A1 HOXB5 GPR87 ALDH1A2 VEGFD TOGARAM2 SRPX2 VWF FGFR4 BCAT2 TAT CTHRC1 WNT16 MAP1B SOD3 ALDOC NIBAN3 IL16 C1QTNF3 CCN5 GJB2 MZB1 PRSS35 THBS2 FN1 GPNMB ANO3 ABCG2 EDARADD HMCN2 LSP1 CYP4B1 CD109 PTGIR HRH2 RTN4RL1 ITGAM SELPLG FLNC CXCR3 GAB3 MFAP4 CADM3 ADAMTS7 CLEC3B OSR2 GPM6A C3 SFRP4 GRIK1 ECSCR DNER PRUNE2 SLIT3 CDKN1A ANPEP RGL1 OLFML1 ASPN KCNJ4 COL14A1 COMP PPP1R36 FOXF2 TMEM119 ATP6V1C2 PGBD5 IRAG2 KANK3 THY1 CADM2 RASL11A FANK1 SPAG17 SYNE3 CD3E DHRS3 KRT75 MMP19 PROS1 P2RX3 UGT1A6 ANKEF1 KRT32 KLF4 RASL11B PAX9 CA13 MT2A ITK CILP TMEM176B HTR2B CD28 VCAM1 ZDHHC14 PLIN1 RASA4B RS1 IRF4 PMAIP1 EBF3 HMCN1 CD248 C5AR1 INPP5J PDZK1 HEPACAM2 SLC2A3 IGF2BP3 DMRT3 RFTN1 ADAM33 CASQ2 FZD4 SEMA3G WNT2 KCND3 WT1 ENPP2 ASIC2 F8 KLHL4 CUX2 MAP1LC3C HEPACAM TBX15 PRDM1 RASGRP1 SERPINF1 POF1B CCN4 PRKCQ WFDC1 CALCRL CEMIP ANKDD1A LUM TRPV2 SELE LRRC17 RXFP1 NUPR1 UCP2 AFAP1L1 SMPDL3A HTRA3 ADGRD1 ANTXR2 CNDP1 A4GALT GALNT13 ARHGAP31 CD93 EOMES SLC25A18 COL3A1 TVP23A DHRS9 KIF26B FLRT2 CD164L2 ENO2 SPTBN5 PPCDC ADCYAP1R1 ADAMTS2 PIK3CG SLC9A3 ITGBL1 CLEC11A ANKRD1 LAMC3 DACT1 GJB1 MMP8 TREM1 TRPS1 SEMA3C ENTPD1 DCN SPDEF PLEK CMTM2 NOS2 F11 GXYLT2 EBF1 DMRTA1 CHSY3 MESP2 MEFV BMP2 AP3M2 OGN PODN TFPI2 POSTN ARHGEF38 VSIG4 SLC6A15 TFAP2B RGS5 IL2RG LAMA4 FBXO2 ENG HOXB2 CLEC2D HSPG2 SERPINA9 LDHD GPR82 ALOX12 COL8A1 TNXB FZD10 LYVE1 SORCS3 PROCR CCDC180 CIDEA ADGRF4 CCL24 SPINK7 SCN3A F2RL2 STAC2 TMEM176A

Column: 13058_2023_1705_MOESM6_ESM.xlsx-Table_S5-1-Unnamed_7
Caption: of ER−PR−, ER−PR+ , and ER+PR+cBLMT subgroups to cNBLMT (the ER+PR− subgroup contains only **6**)  Additional file 6 Table S5 An file containing DE genes and enriched functions and pathways, and the metabolic signature genes for each pathway used for Figs. 5 and Additional file 1: Fig. S6
Genes (1484): BARX1 SYTL5 ST8SIA1 CCR10 SEMA7A TTK FMOD RGS4 CILP GSTP1 FANK1 ASB2 FOXA3 SLC6A12 MAP7D2 FCER2 AANAT LRRC73 UCMA RTN4RL2 SOST PRELP IL6 PKNOX2 ADGRE1 TNFRSF18 PLS1 SOSTDC1 TKTL1 FILIP1 ARHGAP20 SLC22A10 PRRT4 VIT ABCC11 TONSL ACKR1 PRDM8 CFAP221 COL11A2 SLC17A8 SERPINB10 PDZRN4 PLVAP SLC17A7 CYP2W1 FAM107A C6 TBX15 FBLN5 PACSIN1 CD109 DNAJC12 ECEL1 SLC8A3 CDC6 GNB3 EMB CCBE1 SHANK1 TLL1 FOXH1 TEX12 BCL2L15 CREB3L4 HMX2 MCAM ARMC12 COL1A2 DEPDC7 CLSPN CCN4 SLC3A1 CSN1S1 TK1 SPINK5 GRM7 GRIK5 ADAM20 ELF4 PTH2R TBX20 GPR162 CDC25A FZD2 OPRD1 ENPP7 SGCG EFHB PAPPA2 MMP16 EFNB2 ID1 ADAM19 HOGA1 NCAPG2 CDCA8 FA2H EYA4 GALNT13 CES5A PDYN HOXB8 ARMCX1 PBK BEND4 FABP4 MMP27 FBN2 ENTPD2 ANKFN1 SPATA4 SLC16A11 MKI67 TFAP2B GRIA4 GPR33 TMEM213 SLC26A1 STK32B COL16A1 CLDN6 DHRS7 CAMKV TBX5 GCG PDE4C FGF4 MADCAM1 ACKR5 ITGB4 COL9A2 FBLN1 TBC1D16 ANKLE1 GABRB3 LSS NID2 MAP3K7CL CENPF TMEM198 ESM1 VASH2 APOE GXYLT2 PARPBP KIF11 TRH NTRK2 SLC26A7 GRID2 ATCAY RGS5 MBNL3 GALNT17 SELP RHBDD1 AREG ITIH5 TIE1 TFPI2 GRIK2 TNFSF4 PPFIA3 BRINP2 CASR LMO1 LYVE1 RNASE13 NT5DC2 BDNF MYOC B3GNT3 TMOD2 KCNE4 ALDH1L2 ELOVL4 ECT2 RFX4 GDF5 COL4A2 CLCA2 TMEM176A HEPACAM PNPLA5 TMEFF2 TTC29 KCNH3 RTKN2 REEP1 PMEL MPND CFAP251 WNT7A CSTA SLC39A12 SLC16A12 TBXA2R GDPD2 CD70 ABCG8 USP2 WFDC1 ANKRD1 UGT2A1 RGR ZFHX4 ACAN DDN SACK1B LAMC2 KCNIP4 EFCAB3 HEPACAM2 MYLK3 NEIL3 PNPLA1 CCDC73 FSCN1 MSANTD3-TMEFF1 CCNF SLC22A16 MYL2 CLDN2 DSG1 KCNIP1 LHX2 CFAP43 MCM5 LRRC26 NPY IRS1 ALX1 DMGDH WSCD1 DEPDC1B TRIP13 SOX17 SLC4A11 TNN KCTD14 COCH ASIC1 WNT16 FAM167B SH3KBP1 COLEC11 JAKMIP1 KCNJ2 ESCO2 SH2D6 ANHX FAM184B CADPS IGF2BP2 DAGLA KRTDAP PRSS53 CDH20 MIS18A GUCY1A2 PIK3C2G HSPB7 MYOCD VWDE ELAPOR1 NDNF ADAMTS12 FBXW12 KCNJ15 LRRC3 OLFM2 CFAP119 IL38 EMILIN1 APOC4 GCM1 PTGS1 FHL2 TLCD4 TAFA4 ANLN CRISPLD2 ASAP1 HTR2B FAP EPHB2 TNFRSF11B IFITM10 CTSK MYBPH TMEM141 ZNF385D HIC1 TGM2 PDE1B GPR68 OR10J4 CNKSR3 DNAH17 HCRTR1 HECW2 GALNT14 CFHR5 HOXA2 FATE1 B4GALT5 NIPAL4 FMO1 CHST7 HOXD10 SERPINB11 CPS1 CTH FLRT2 SPATA9 TREH SLC10A6 SLC6A15 KIF14 ATRNL1 PTGIS RNF212 ASPN NOXA1 CMTM8 MYLK2 NEFH NCAPH CRYBB3 PGBD5 MAPK8IP2 FIGN ASPRV1 PDE10A KRT23 BTNL2 NCAPG KCNU1 BMPER PCDH19 SP5 MT2A CNTN3 PDE6H S1PR3 OGN DCN ANOS1 SOFU1 IL36B NUF2 SORCS3 BMP6 NMUR2 RIPPLY1 CLEC3B FADS6 SHD TTC16 EBF3 CERS3 TICRR FFAR4 GATA4 QRICH2 SPATA18 LRRC15 NOS2 KIF18B LYPD6 STEAP2 VWF FOXN1 KHDRBS2 YBX2 PDE3A CPA3 KCNMB2 CPA5 SLC1A6 NOVA1 FGF10 TMPRSS11E PHKG1 FBXO2 DSCC1 CST6 EBF1 CHST4 RHOJ ADAMTS19 METTL24 RHEX PCDH12 TIMP2 NEB NPB PDGFRB NRN1 CDK1 FSTL3 CD34 TMEM232 RND2 SMIM31 SERPINI2 PECAM1 MELK SPINK8 BOC KIF15 KCND3 SATB2 PPP1R3C HFM1 ADAMDEC1 NSG1 GJC1 GJA8 APLNR GSC PTGFR SALL1 ACER1 NRCAM CRYM HSPA12B CD276 TG HAO1 HDX BICD1 PADI3 KNL1 COL21A1 BHMT2 HMX3 C1QL1 PITPNC1 SUSD3 HAAO C1QTNF7 PHYHIPL GLP1R MMP28 PADI1 SPDYA SAA1 NAALADL1 CYB5R2 IQCM TEC SLC16A9 MYCT1 ZBTB46 PVR ASPHD1 CSF2 COL15A1 DNM1 LRRC17 INHBA CRISP2 ALK STIL CHRNA5 MSC RBP7 ANGPTL2 NR5A2 MAGEL2 FER1L6 GCGR ITGB3 IGFBP3 CCL28 CD177 NEFM EDN3 HPCAL4 MYH2 FANCM PLAUR ELN GYS2 SMIM33 UGT1A6 SPATA21 FGF16 NEURL1B LRRTM1 STKLD1 BCL6B CCN5 CHRNA6 DKK3 DNAH14 CADM2 TOX2 PP2D1 DPP4 ACKR4 SLC2A1 ALDH1A1 TLE2 DYDC1 FBN1 GREM1 PKHD1L1 CTNNA3 CFAP69 CCN3 SIGLEC15 ADAM18 TNFAIP6 CA12 AGT TENM2 DMRT1 FAIM2 TRARG1 ACTL7A RDH16 CDSN WDR87 TMEM119 SLC4A9 PHOX2A IL36G ALLC FIBCD1 ANTXR2 CDH12 SAG SPEF2 ZIC4 KCTD16 SLC12A8 CCDC159 F8 ODAD3 MMP19 ALDH1B1 SIAH3 MISP RPH3A AQP1 TPBG TMEM229A COL6A3 ADAM33 GFAP ROBO2 ANKEF1 CNKSR2 KCNQ3 PHF21B COL3A1 SERPINE1 RRM2 IL10RB SLC17A1 ERN2 SLC6A4 RAB3IL1 COL1A1 GRID1 GRIN2C A2ML1 DIPK2B FAM167A CDC25B CIT EPHA2 APOB GNAT2 ASGR2 WNT3A TAT PRR11 GPRC6A MCM10 S100A12 GPC3 PRIMA1 GLRA2 TRPC3 CXXC4 CHSY3 FNDC11 DEFB1 ABCC8 CPNE4 SLC47A1 C3 ERG PPCDC HAUS7 TPPP REG3A GPLD1 CA14 ADAMTS18 SLC5A8 TMT1B TLX3 TSPAN33 ENO4 RNF128 NRG3 GPR37 LYG1 ADGRL4 GJC3 SLC1A2 TULP1 HYDIN RADX SERPINA12 EMID1 PRSS21 CLCN4 RASGRP1 ME3 SH2D3C COL4A1 CNR1 MEGF6 ARMH1 FSTL4 HORMAD1 NOL3 SCN1A STAC2 E2F2 CPED1 ZFPM2 POU2F3 GRPR CYP26A1 ATAD2 F2RL2 CDHR2 NELL2 KCNA6 FGF9 CYP2S1 CELF3 GRIN2B KCNJ4 ERAS HASPIN MFSD2A TMEM72 PC IGFBP7 EGLN3 SMPX DKK1 TOX3 DNA2 CADM3 GALNT18 CA6 ACOT6 RAI14 NCAN SEMA5A PIP5K1B TMEM25 PODXL ADAM12 PLIN5 ADGRE3 PPP1R14A DNASE1 CHAF1A TMIE GRIA1 CENPA ACKR3 PTPN22 BCAT1 KLK8 FGF18 HOXB9 SACS CYGB AQP4 SLC10A4 NAA11 HMGCLL1 LAMA4 F11 LRRC46 INSYN2B HOXC13 MCM2 PRSS16 HTRA1 SYT13 CMYA5 SPDEF ADORA2A GJA1 RASAL1 HOXA5 SLC15A2 SELE VWA3A CDC45 PLD5 PAH SLC24A4 CTHRC1 GRIK1 ENG CLIC3 LDHD PTH VTCN1 EPHA3 CCDC180 SLC6A14 WDR93 DRP2 WNT11 SLC43A3 BCAT2 SPOCK1 AGTR1 SCARF2 SLC12A3 CSPG5 MYT1 ESPL1 BEX5 TM6SF1 WWC3 ARHGEF4 RGS20 GPRIN3 SCTR CHRM2 NIM1K TRPV6 IGF1 PNMA2 MGAM2 ST6GAL2 VSTM1 GALR2 AK5 PHEX ARAP3 DMBT1 ACTC1 CKAP2L MAB21L3 CEL NPY2R ACOXL ASIP SLC26A9 EGFL6 FBLN2 PCARE HSPA4L MRAP2 PRLR CLDN11 CABP7 PLK4 FGD5 PTX3 PIMREG GPC1 PNPLA3 PAQR6 DES TDRD1 AK9 EPHA4 CXCL8 DNAJC22 TTC36 DTL TWIST2 C4BPB FADS1 TMEM26 ACOT7 STX19 VIPR1 STEAP4 TXLNB PIPOX PROKR2 ZEB1 PNMT SLC36A2 SERPINA3 COL28A1 JAM2 WNT5B RGN SLC26A4 TMEM88 ABCC9 BPIFB3 MEDAG GPRC5A ITGA5 CD5L HPGD MAJIN FRMPD4 NNAT SLC25A18 CYTL1 NGB ACVRL1 TCF24 OPRL1 ST8SIA6 SCGB1A1 RUFY4 GABRE LYPLAL1 EHD3 RGS16 EPYC HNF4A DHRS9 CD300E TLCD2 VIPR2 MYO16 PTGIR LASP1NB STRA8 DLX1 SCUBE3 OR51E2 PKHD1 AKR1C3 RAPSN GTSE1 PKMYT1 RHBDL1 SLC19A3 CD248 ENPP2 HMGB3 TRPV4 DLGAP5 CD209 FAM110D HGF OVGP1 STOX1 SHE TVP23A PRSS35 UPK3B WDR88 TPRG1 KLHL4 EXOC3L1 OLFML1 RNF208 FRZB COL9A1 SLC13A3 SULF1 CCDC78 LAMC3 IL2RA P2RX3 ANGPTL1 ABCB4 SLC2A3 ARSG PDPN SFRP4 GRAMD1B PDGFB GADD45A DHH RASD2 PALM ACOT11 ARHGAP31 STPG1 R3HDML GHRHR SLC13A5 MGAT3 CCND2 WNT2 HOXB3 FOXF2 PARD6G SERPINA9 SLC16A3 RASL11B TRPV5 MFSD6L KY OSR2 CA9 ISL1 KRT25 CCM2L SEMA3C NALCN KRT75 SEC14L4 TAS1R1 BCL11B REEP6 NDST4 RAB44 GREB1 SNTA1 PHYHD1 DNAAF19 POF1B ESRRB CEMIP NYAP2 FGFR3 CAPN13 MAB21L1 CABCOCO1 TMEM74 KNG1 PODN ALDOC MMP8 CXCR2 NNMT DGAT2 LRCOL1 XPNPEP2 TMEM266 MANEAL MTHFD2 NDP RDH12 LYG2 ZDHHC14 CDO1 CREB3L3 MEIOSIN SSTR2 DLC1 LBX1 PXMP4 WNT7B CES2 SQLE DRD1 FBN3 SLC22A13 PDE1C STAC KIF17 KCNG1 CMTM5 CNIH3 FAM177B BSND SCN2B PLK5 HOXD8 LOXL2 SMPD3 FZD10 TROAP BHMT ZNF804B SPTA1 CHODL MYO3A CCDC83 ADAMTSL3 FOXA2 VSTM2A COL5A1 PTPRB KIF24 COL17A1 TIMP4 MEFV SLC9A3 BTN2A2 PTGS2 ENO2 LRRC32 IL20RA MMP3 PPP1R1B HTRA3 OSTN TTC6 ATP6V0A4 DNAH12 GABRA4 P2RY1 FGF21 TCF15 HOXB2 MTARC1 MMP11 SLC30A3 EFHD1 MMP1 TRPM6 EGF PPP1R42 KIF20A TBX2 SDSL ID3 KIF26B SRPX2 DNM3 STK32A PGR TMOD1 EPHA5 PLA2G3 ELAPOR2 IL3RA HSD17B13 NUSAP1 ADGRD1 PLPPR2 SLC4A3 ASCL3 MSS51 APOC2 GAL FYN ASB16 DNAH7 CLEC4G BPIFB2 LSP1 MOGAT1 DCK CFAP65 CAPN6 SLC34A3 HAPLN4 LCN2 BUB1B CALML5 SFRP5 VGLL3 UPK1B POLE SERPINF1 TTYH1 ADAMTS4 AK8 BACE2 VASN TM4SF20 CD163 LYRM7 ARHGEF38 SPTSSB PDE4A BIRC7 MKRN3 OMG UACA RPGRIP1 GJB1 CCDC87 MMP21 SCML2 OMD TMEM79 RIT2 TFPI TMEM239 TIPE3 UNC79 SACK1D GDF6 KCNK12 MB AKNAD1 GPR20 S100B LPAR4 SMKR1 ANGPT2 CCNA2 MOG DLGAP2 WNT2B BAALC CDH5 ADGRG7 ABRA FAM110C ZPLD1 MLPH STYK1 AADACL3 LEP GPR37L1 SVEP1 SLC6A7 MMEL1 VEGFD UNC13C DSC1 IL36RN CDCA2 ACSM4 FOXRED2 TEKTL1 SLIT3 ATP6V1G3 CKLF DEFB119 KCNK2 SLC38A11 PSD GAP43 KLK10 TTLL6 PRLH AFAP1L1 ANKDD1A DNAJC6 TMC8 CCK LIPC SKIDA1 RFLNA MDGA2 OCSTAMP ACACB LRRIQ4 INPP5J MT3 CLIC2 ENDOU TEX28 KLK13 PGAP4 TMEM176B CMBL ABLIM3 LOX NRGN ADAMTS20 DPT DLG5 ADAMTS8 TRPM5 LRP2 SPMIP1 SMOC2 BARHL2 UBE2C CMTM1 MYL6B MFAP2 PDE6G KCNK4 PIEZO2 FZD4 MESP2 AOC1 TEK INSC C1QTNF6 CIMAP2 PDILT PSD2 WSCD2 ITIH2 RHCG AKAP6 FRMD3 GPD1 PALD1 TPX2 FBXO43 WFIKKN2 CENPE CCNB3 LETM2 SPINK7 IGF2BP3 ANPEP ATP2B2 RAD51AP1 NRIP3 SLC2A6 EPB41L3 ADGRF4 CFAP44 HAS1 TMEM92 KIF23 PRG4 NOG MC2R NOX4 SYT10 PRDM12 FYB2 GAPDHS L1CAM DYSF PREX2 SYNE3 FOXA1 CCDC102B MEX3B MTFP1 COL22A1 ACTN3 TDRD15 SERPINB2 SHISA7 CD164L2 PTPN5 SERTM1 GABRA3 CACNG5 NAP1L2 ADAMTS7 RASGRP3 HEMGN GCAT SULT1C2 ELOVL3 GPR87 PRC1 KCNA2 ATP12A TIAM1 KCTD4 KYNU CMKLR2 MGAM TOMM20L F13A1 XK HOXA3 ANGPTL4 GATA3 FBXO36 CENPK STAB2 GAS2L3 TF FN1 DCST2 MYBL2 FGFR4 SERPINE2 RIPPLY3 LMX1A KIFC1 EBF2 TSPAN18 AZGP1 MLLT11 COL6A5 ASPM PRSS12 GNG4 ORC1 SOAT2 COMP UHRF1 TOP2A HOXA6 SRMS EMX2 GLYAT CFAP46 PIP GSDMA GALNT5 SYN1 STX1B PROCR HSD17B2 CCDC68 MUC1 SLC44A4 FAM43A NOTUM KCNG4 DLX3 SOX8 DPYS CAPN11 PENK CLDN18 SLCO4C1 SARDH LRRTM2 MSI1 PLCD4 CFAP57 COL2A1 IL23A IQGAP3 SPARC HEATR4 HJURP MAP1A SP7 LAMA2 LGI2 KLK6 BMPR1B SEZ6L2 LRRC56 ADCY10 DOK5 E2F8 FRMD5 DYNLT4 RBP4 LHX8 GPX3 ABCA12 RCN3 HYAL1 AHSP PMEPA1 HSPH1 ITGAM LTBP1 IQSEC3 CNFN SLC9B2 ETNPPL MMP14 F2R CITED1 KIF4A KCNJ5 ACKR2 PTPRT NOVA2 SLC38A5 MASP1 UNC5A ADAMTS13 SMCO1 IL1R2 REEP2 LMNTD1 TDRD5 JAKMIP2 HOXA11 DMP1 RXFP1 ADAMTS5 GATM CHRM1 DOK6 NOXRED1 ZFP92 DIO2 SERPINB12 PRUNE2 NDRG1 EXO1 KIAA1210 ROPN1L TSNAXIP1 AADAT KRT32 PRDM6 GRIN2D C1QTNF12 SYNC THBS2 ACSM5 LRRIQ3 CDH2 NEFL IYD S1PR1 KCNF1 DEPDC1 MEOX1 PLP1 SLC16A14 ABCC6 SHISA9 ARL9 FGF7 GAL3ST1 KRT80 MMP13 THBD RTN4RL1 POSTN CNTN4 PROS1 SHCBP1 DSCAML1 IFNG ABCB11 SUSD5 MED31 FAM162B AR HK2 DIAPH3 LGI1 SLIT1 SLC22A14 SERPINH1 ENPP3 LCT SNCG HECW1 PAPPA INSRR CDCA5 DCX PCNX2 MFAP5 ALAD DNAI2 PXDN SHOX2 ALOX15 CLIC5 CPXM2 PCSK2 PLEKHB1 SCRG1 PLSCR5 CCNB2 PRRT3 CDKN1A ALOX12B CEP55 PTPRQ EMCN KCNJ11 CNTN2 NSUN7 CYP27B1 IL37 NPNT PRF1 COL14A1 CD93 NMS ILDR2 SCEL NME9 TFF1 ITGA11 ETS1 ERCC6L LRG1 EFCC1 RHEBL1 ART4 STRA6 KCNN2 NOS3 SHISAL2A
